Paper: PMC10928584 (part 1 of 2)
Source: Rummagene, which extracts columns of genes from supplementary tables. Genes are given as human symbols even where the study used another organism, and not in the table's order.

Column: ACEL-23-e14066-s003.xlsx-a_NA-GBM_All_vs_Control-a_DEGs_NA-GBM_All_vs_Unaffected_control_All
Genes (1130): GBP1, CDKN2AIP, TRIM25, HMCES, UBE2M, LIAT1, GRAMD2B, DCC, PPP4R4, FAM227A, PPP3CB, ZBTB20, RFK, SLC7A2, SMAD9, NDRG4, ANKRD34A, CAND2, TFEB, PAXBP1, ZNF621, TRIM26, TIPARP, CRELD1, GCNA, COX4I1, ATP5IF1, PINK1, RO60, THEM6, ATP11C, PPP2R2B, CNTNAP2, KATNB1, SLC6A7, LTBP1, ZC3HAV1, SOX6, TAGLN3, TEAD1, ACOT8, CD164, MRPL16, PELI3, COX5B, DOC2B, NCBP2AS2, STMN1, ACSS3, SRRT, SDF2L1, STMN2, IFIT3, STOML1, TRIM14, OFD1, BEX1, SPHKAP, SEC61A1, SVOP, EEF1A2, CARHSP1, DDIT3, HSPA1A, P4HA2, ABHD14A, IDH2, MICOS10, CHMP1A, MGAT3, TUBB, TRAM1, RHOBTB3, C1QB, PRICKLE1, ARL4C, COX6B1, TMEM250, CPNE7, KIAA1958, TUBA4A, PPP2R1A, HMGCLL1, CHI3L1, BRK1, RWDD2B, SMIM10L2B, CTXN1, ITGB8, CCDC184, B4GALT2, BDH1, TGFB2, ZC2HC1A, TSEN54, STX2, PLXNB1, MUC20, NAP1L5, STRN4, PTPRZ1, TLCD2, CBX7, UROS, EIF2AK2, NET1, LYSMD2, SERTAD2, IL6R, ADAM9, ALKBH7, ABCA6, TUBGCP5, ATP6V0E2, FERRY3, ZWILCH, CCDC66, MGA, HLA-A, TNFRSF1A, DCAF6, DPYSL4, ABCC9, HSD11B1L, ATP1B2, NQO1, CA10, FBXL15, IGF1, PNCK, ZNHIT3, TMEM179, ALDH1L1, NDUFB10, SNCA, CLEC2L, STX8, RBM14, SUPT20H, DENND10, BTG3, TUBE1, NEFL, NCALD, NEDD8, MOB1A, MT1X, ATP6V1E1, COPS4, PAX6, H6PD, EZR, NUFIP2, STX1A, MAFF, NGEF, DLD, DIRAS1, PITPNB, SLCO4A1, PARP14, ZNF395, NDUFV1, UQCRFS1, APEH, DSE, DDB2, CAP2, STYXL1, CCDC146, ATXN7L3, COL4A1, HLA-C, LIFR, STUM, LBR, TRIM47, CGREF1, CEP135, APLNR, YES1, NAA16, KCNJ12, STXBP4, ANAPC15, NDUFB7, TRAPPC9, GABBR1, PDLIM4, SLC1A3, TULP3, FIBP, TBC1D2B, ANGPTL4, LGALS3BP, YBX3, NAT14, SLC35D1, UBE2L6, N4BP2, UQCRC1, NAPB, NEUROD6, APBB3, CALCOCO2, UQCR11, CLK1, C12orf57, ROBO2, OAZ1, MAL2, KCNAB1, SCG3, TUBG2, TMX4, CBX6, DNASE1, OLA1, PRPF38B, AHCYL2, IQGAP1, REST, PLTP, TCEAL7, NIPSNAP1, AKR1A1, OLFM3, MTHFD2L, LRRIQ1, SOX9, FTL, SAMM50, PTPN13, IFITM2, RPH3A, NALCN, SAMD4A, GPCPD1, SLC25A44, ATP11A, VSNL1, ARX, LRRC20, GLT1D1, TRMT13, ACP2, MT1E, NAMPT, TTC9B, CHD1, PFN2, TRNAU1AP, ATP1A3, CHRNB2, LIN7B, BTN3A1, SYNGR3, ENO2, C1QTNF4, PLSCR4, ANKRD18A, CAPN2, CCDC142, DDR2, TMEM121, CDK5R2, TLCD3B, PPP1R15B, APEX1, NEURL1, CSRP2, CRB1, SOX2, FBXO32, SV2B, TLE3, CCND1, ATP5MK, NSG2, CCKBR, AMPD3, TLN2, PARP9, BAZ1A, ASIC2, C1R, ARID3A, MATN2, AHNAK2, RGS5, RTCB, S100A9, NDUFB5, SHC1, PARD3, TLN1, SESN2, CPLX1, VAMP3, TNS1, MRPL41, GABPB2, KLC4, ATXN10, MID1, TPI1, MIDN, GNG3, SMTN, AAGAB, ARRDC3, RAB13, PGP, RPL10A, CORO2A, CCM2, COL5A2, CYC1, MRPL54, CALD1, MEF2C, ATRNL1, MAS1, TMEM8B, MVK, HEBP2, NIBAN1, SLC25A6, SCYL1, TSR3, MRPL20, CSMD2, DENND4C, ZNF107, MARK3, CDK5, KCNE4, VCAN, CTXND1, KANSL1L, ITPKB, THY1, IRAK1BP1, KCNF1, LINGO1, IFIT1, IFI16, ARHGEF26, PLPP5, PLOD2, OPN3, CNTLN, FXYD7, MX1, ANGPT2, CDH8, GHITM, DCTN1, TRAP1, SRGAP1, CHRM3, COL26A1, ANO6, SLC33A2, NEB, FGF2, DDX56, TIGD5, COX7B, TAS2R4, RAB6B, NYAP1, ATM, OSCP1, FLCN, COL27A1, SST, TET3, FAM131A, GNA13, RIMKLA, BTN3A3, NDFIP1, AK5, CEND1, CHN1, LYN, CHSY1, NME1, SPP1, RGS4, DEPP1, HLA-E, CNN3, SYT5, TANC1, IFIT2, LRP2BP, RUVBL2, NDUFS5, SYNGR1, SMAD1, FBXL16, PDK4, RNF217, PTGES2, HMGCR, RALGAPA2, UBXN6, GAP43, AHNAK, ARHGDIG, FBXW7, TUBB6, FAM181B, CD44, NDUFA3, GMPR2, CDH13, SLC66A2, EPS8, FKBP14, SFMBT2, SMC5, AGO3, MAPK9, ARHGEF10, TFPT, MRPS9, PNMA3, GBP2, ATP6V0D1, CIRBP, TUBB2A, CRH, TSTD1, DCX, PCSK2, DGCR6L, HAUS3, FGF13, TPP1, PCDHGA6, ERBIN, NDUFB2, AP3M2, TRIM38, CFAP70, FNDC4, VPS25, HPCAL1, SAFB2, GNA12, GJA1, CEP70, GPR85, OGDHL, KCNC2, GJC1, FBLN7, BMP2K, FLNA, LZTS1, WLS, TXNIP, SLC8A2, VGF, C12orf43, ETV5, ATAD3C, RIT1, FNDC10, TMEM160, CHST11, TESPA1, PECAM1, PDLIM5, BBX, MAGED1, PCP4, TIMM17A, CDK14, UBE2V2, ADD2, SLC9A9, SLC35D4, DTX3L, ATL3, NTNG2, PRKCG, KIFAP3, KIAA1549L, NIN, MSN, AP3S1, VEGFA, TMEM268, GPR61, ACAD10, GADD45A, EEF1B2, ZFC3H1, MMD, SLC16A1, CLTC, TRPS1, DPP9, GKAP1, DNAJC3, PRPF3, LNP1, TTC28, LAMB1, ATP6V1D, IGSF21, SH3GLB2, CALM3, SGTB, PTCD1, SEZ6L2, CFLAR, S100A10, PDCD4, RASSF8, GNG12, CEP95, TUB, UBE2E3, LGALS3, CTSS, GANC, DDIT4, HSPB1, CCDC175, RALB, KAT14, SLC32A1, SPRYD3, FGF12, DDX25, RHOQ, BAG2, DENND6B, TMEM258, MT2A, MZT1, STAT3, ELK4, TMEM130, YEATS4, TGFBR1, ITGAV, FARSB, SAMHD1, SLC39A14, CDH6, DLGAP3, CNTNAP1, PPP2R2C, RAB27B, SRGN, TNFRSF1B, SLC2A11, SP110, EPHA5, SMIM43, ZBTB1, TMBIM1, CHL1, BEX3, IKBKB, PGM3, SWAP70, HABP4, PRRT2, MT1G, NDUFB11, ACKR1, CYP26B1, DCTN3, TCEAL5, RPS19BP1, STK3, DGKB, KDM7A, PTBP1, STOM, BTBD6, C1orf115, ZNF430, RAB30, ATN1, CASP2, CLK3, CNTRL, HR, BTBD1, TMEM132D, AQP4, BGN, PLXDC2, COL4A2, ELOVL7, ARPC5L, SEH1L, HIBCH, RUNDC3A, PPIA, MICOS13, FSTL5, LGALS9, YAP1, NSF, UBR5, BMPR1A, PIN1, ZCCHC8, CLMN, BACE2, ELF1, INPP5D, SGK1, IL17RA, MKNK2, PCDHGB6, B3GALT2, ACVR2B, GADD45B, RRP7A, ZSWIM6, ARHGAP17, EGFR, CHD7, CCDC18, CCNQ, PRELP, CHMP5, HAP1, STARD9, COX11, PFDN1, HSPA1B, DLG3, ABCA1, TOLLIP, ARHGEF40, MAML2, CHST3, MORF4L1, WNT10B, PRKCZ, RAMP1, C2orf80, APOC1, PLSCR1, CRYAB, LANCL2, TMEM65, NFASC, THAP2, PNMA6A, ZNF790, NAP1L2, FYB1, ZNF431, FKBP5, SUB1, NACC2, CAMK4, DDN, NREP, KCNS2, SH2D5, PRKX, GABBR2, ITGA7, ITGB4, XRN1, SPRN, IL13RA1, SCN2B, SPAG7, ANTXR1, SYNGR2, POLDIP2, LHFPL2, PTAR1, CHRM1, PI4KA, SLC2A3, HS6ST2, DCTN2, PSMB5, LRRC73, GUCY1A1, GOT1, MICAL3, S100A11, SYCP2, MTUS1, PMP2, MRPL37, SERPING1, ATP6AP1, PAWR, OTUB1, PITPNM3, GTF2IRD1, HSPH1, TRAPPC2L, MFSD2A, TMEM47, ANKFY1, TMEM169, MRPL21, SNCG, HAGH, GPAA1, SLC14A1, CNTN1, H1-2, TM4SF1, SLC36A1, SNRNP25, DMWD, SRD5A1, CEP152, DYNC2LI1, CLDN12, ARHGAP20, NDRG3, RSKR, MAPK3, ENC1, DLX1, ZBTB40, CHMP4A, ECHDC2, GRIK1, NUP160, JMJD6, PLEKHB2, PSMG3, NETO1, CEBPD, CKB, CYGB, RPS27L, WASF2, PHF24, RFTN2, DUSP6, COX5A, PLAAT4, ZFHX3, TRIM56, RRBP1, HLA-B, THOC7, SMAD5, NFKB1, SLX4IP, SMOX, ANXA7, WHRN, MPC2, DNAJB4, MZT2B, BCL6, SMG9, MLLT11, RAB3C, RAB29, CHST6, NSG1, MECR, KCNIP3, ATP5F1C, KCNIP4, IRF1, MYH9, PANX2, LRP8, CCN3, ARHGEF9, ZNF652, SLC39A12, RELA, TRIM37, RFX7, HBEGF, HBP1, GALNT17, ETV6, DGCR6, ZMYND8, COX7A2, BEX5, PRDX5, EPB41L4B, HIF3A, CRMP1, TOB1, LIMD2, PLIN3, ARHGAP18, GFAP, SLC25A11, SLC25A22, CHCHD6, ADAM11, TSHZ1, LEPROT, DTD1, HILPDA, KCNB2, ANKZF1, CAMK1G, TMEM59L, KLF16, LSM4, SMIM8, ATP5F1A, DNAI4, SLC29A1, CMAS, PVALB, LAPTM5, PRKD3, MT1M, PXDN, MPPED1, NDUFA11, SLC39A10, GSS, FTSJ3, ZNF678, SYT1, TCEAL2, ACTG1, ATP2B2, TMEM14A, FOXO1, SLC22A17, XPO1, SOHLH1, LDB2, NDUFS3, TRIB2, IGLON5, DNHD1, HDAC7, IFI44L, SCAMP5, IGFBP7, NUP93, ATCAY, TBL1X, ID4, PTTG1IP, MAST3, MAGED2, RHOBTB2, PDGFRA, TMED5, UQCRQ, PPFIA2, PLOD3, JAKMIP3, SP1, AP2S1, RAB11FIP5, CPNE6, COXFA4, HINT1, PCSK1N, BAG3, POLR2K, ABRACL, CRYBG3, LHX6, VIM, LCP1, ZNF480, SMIM10L2A, DGKG, IER3, CSPP1, NDUFB9, RNF213, IGFBP5, GLIS3, LCA5, PPM1K, TMEM177, PFKM, SLC26A2, C11orf87, AFF1, ADAMTS9, PLOD1, NFU1, FOSB, SHPRH, ALDOC, RAD52, CHORDC1, PALLD, MCHR1, BCL11A, LNX1, KCNN1, ACOT7, PLCL2, CMSS1, PNMA8B, TOB2, WNK2, ZFP36L1, ANXA6, ASS1, ATP6V0B, CALY, SMYD2, LASP1NB, TBC1D9, NNAT, APOLD1, MAP3K20, ACTR1B, MSI2, NNT, ARHGAP42, RBM48, VSIR, MDH2, MBTPS2, NUP188, PCDHGA10, ABCG2, FLT1, RHOC, CNIH2, RBM12B, CARD8, EMSY, LYNX1, ZNRF1, PRORP, UNG, ZRSR2, MT1F, C1QA, C2CD2, RAB27A, MICALL2, RAP1B, BCO2, ZNF785, MYL6B, FAM114A1, ADCY1, STK32C, HIVEP2, IFRD1, MYPOP, ZNF385D, DDA1, DIRAS2, FAM81A, FKBP10, SNAP23, NPHP3, CAMKK2, SOAT1, NDUFB1, IFITM3, LRP10, SYTL4, MRPL1, CACNG3, TGM2, AEBP1, PLPP7, SNCB, LYRM9, RC3H1, H2AJ, TIMM10, ZNF331, METTL26, PPM1D, HPCA, MORN4, SLC30A9, KRAS, LRRC1, TSNAX, RREB1, DLG4, CASD1, INPP5B, KCNV1, HRAS, BST2, SLC30A3, RASGRF2, CAST, DHRS3, RELL2, ZNF414, RFLNB, B4GALT6, C2CD2L, DIS3L, USP28, TRPC4AP, TUT4, LIMK2, DCAF11, B4GALT7, CAMKV, CAPG, RFX4, HAUS5, CBLN4, NDUFA6, ITPRIPL2, BMPR1B, DOT1L, ANTKMT, PIH1D1, MAP2K5, TTF2, TGFBR3, DBNDD1, EFHC1, OPALIN, GALNT15, SULT4A1, DPP10, PTPRN2, SPINT2, DNAJB1, CMTM6, PAK1, CAPNS1, MCL1, MAVS, RERG, CD99, PLIN2, TARBP1, PPP1R12C, RPGR, ROCK1, COX6C, HMOX2, ATP5F1B, CDK5R1, CDH9, OAS3, PFDN4, NRSN2, FBXO9, EXTL1, MOB1B, NMNAT2, TM7SF2, OCIAD2, MAPKAPK2, ZC3H12C, CACNG7, POLR1G, EPB41, FNDC3B, CCNY, KDM1B, DMTN, MAP2K3, NFE2L2, BRCA1, TMEM271, GABRD, APPL2, EBNA1BP2, NETO2, SPATA13, CAMK1, WWTR1, CLK2, TUSC3, TAGLN2, LPP, ATP5MC1, FAM111A, APOL6, CYRIB, TCEA3, SASH1, GSTZ1, REX1BD, SERPINB1, MEA1, IGSF6, ASPNAT, SLC5A3, CAMK2N2, SNRNP48, MGST1, RELL1, AGAP2, PCYOX1L, FARSA, KAT5, ECE1, IKZF2, SLC12A5, FGFRL1, EMP1, PRKACA, BORCS8, FBXO2, CPAP, CFAP263, ITPRID2, CDKN1A, ABCA3, DTNA, ROM1

Column: ACEL-23-e14066-s003.xlsx-b_NA-GBM_Near_1_vs_Control-b_DEGs_NA-GBM_Near_1_vs_Unaffected_control
Genes (1317): NGEF, SLC9A6, VEGFA, COL4A1, PPP1R14C, MMP14, CBX6, NPTXR, SNX25, ATP6V0D1, OPN3, SLC7A2, TM7SF3, PFKM, NDRG4, TM7SF2, NAA16, ZWILCH, TRIM52, BAZ1A, NUPR1, TIMP1, GPATCH8, TMEM14A, ZNF587, TRIB2, DENND2B, SLC32A1, ANTKMT, MLXIP, VIP, ZNF365, MAP3K3, HAP1, IL17D, FGFRL1, ABCG2, METTL21A, SWAP70, THAP4, PLEKHA7, CBX7, UBE2E3, DNMT3A, MNT, CHD7, S100A9, ORC5, CHMP6, RAB1A, C11orf87, DNAH11, CTSZ, MGAT3, ZNF274, TLN1, PARP14, CORT, CBFB, ACO2, CMAS, ENC1, PDCD6, CDC42, TANC1, SMC5, MAFF, LAMA1, GOLGA4, ZNF726, EP400, RNF5, HIVEP2, TUBB, SST, PTBP1, VWA5B2, SPAG7, ZNF660, TNFRSF10D, PPP1R15B, GDF15, ALDH1L1, IKZF2, ZNF34, PRKAR1A, FAM131A, NEUROD6, SULT4A1, RNF217, ENGASE, TUBGCP5, ZBTB1, TXLNB, ERBIN, SRGAP1, PARVG, SNAPIN, ZGLP1, STOML2, CCDC169, ABCA1, KCNE4, SH2D6, CCND2, GPR176, AGAP2, SELENON, SAMHD1, TCAF2, UQCRC2, CALM2, GALNT18, NDEL1, ARHGEF4, ANGPT2, COX5A, ANXA1, CFAP96, TRAP1, OSCP1, DDX25, TCEAL7, ARF1, CEBPD, HS6ST2, ST6GALNAC6, CCNA2, SEC61G, H2BC5, PALM, NFATC1, DDT, RBM28, NDRG3, PHB2, TUBE1, TSHZ1, HMGB1, SLC26A2, MZF1, OAZ1, IFI16, FAM216B, NDUFB8, DCTPP1, FOXK1, PTPRN2, DPP10, DTX3, GUCY2D, FOSB, PTCD1, OCIAD1, LRP12, NBPF9, MAP2K1, PCDHGA12, MT2A, RTN4, UQCC5, AUTS2, UQCRQ, NDFIP1, CHD1, MAGEF1, DRD5, CHI3L1, FXR2, DCTN3, RAD52, RAB3C, ARL2BP, ABCD4, SOX9, RTCB, BMPR1B, ATP5MC3, GBP2, ZNF808, NLRC5, PIANP, MOB4, COX7A2, HABP4, RAB1B, SPCS1, GBP1, TM6SF1, MLEC, CDK5R1, ZNF652, FREM3, ZBTB16, SRF, NDUFB7, MACIR, TYMP, CCDC175, SEC24D, RHOQ, RNF40, CELF3, LRRC69, USP28, PLEKHB2, NNAT, ATF4, TSTD1, ARPC5L, CTXND1, JMJD6, ITPRIPL2, NSF, FGF2, APOL6, DIRAS2, KLHL6, CD58, CFL1, SAFB2, MAL2, NBPF8, HDAC7, VGF, PPP1R12C, ZNF160, SLC11A1, AHCTF1, NKIRAS1, ATOH8, SFN, CHMP1A, B4GALT2, MAB21L1, TADA1, RPS27A, HPCAL1, CEP95, ITPKB, HIC1, ZNRF1, DOT1L, CRYM, ZBTB33, FLCN, SPON2, NEDD8, CP, LILRB3, ZMYND8, RFK, EOLA2, CEP70, DDIT3, KDSR, AMPD3, RICTOR, PENK, AGO3, CASD1, SV2B, MAVS, UBXN2A, ATP5MC1, EPOP, SLC41A3, AEBP1, RAB18, SACK1H, RAN, SERPINA5, ANO6, TRAF3, RBM12B, ATXN2L, RAB5B, PSMB5, NFE2L2, NBEAL1, KRT222, ARPC3, CMKLR1, GPM6A, EPB41L4B, GPAA1, MICOS13, VWA7, VSIG4, ATP6V1D, CNTLN, HSPH1, NDUFS3, RHEBL1, HMCES, TAF9, CALCOCO1, B4GALT6, ZNF75D, DNAH12, CSKMT, DSE, HSPB1, MTX2, SMAD1, LANCL1, SNAP25, MTLN, SEMA3G, CLK2, MAML2, TUBA1C, PLA2G2A, CHST6, FCGR3B, ACTR1B, PLIN2, ZNF480, APOL4, NDUFV1, ACLY, BBX, C9orf153, USP3, PSMA1, NAT10, PDLIM4, FGR, ADM, RTN1, TAS2R4, CSNK1A1, DDHD2, BRK1, PIP4K2C, NRM, TMPRSS3, IFITM2, CCDC18, EFR3B, ZCCHC12, HILPDA, LTF, LRRIQ1, RBM41, TSR3, PTTG1IP, FAM167B, YAP1, ARL8A, SVOP, IQGAP1, C1QBP, DNHD1, HMGCLL1, MRPL22, ACTG1, TDRD6, BEND7, PIWIL2, TRUB1, MYBPH, HMGCS1, EGFR, CLU, MKLN1, ERCC3, RFC3, PLOD2, ZFC3H1, CYP20A1, TCEAL5, F8, PRUNE2, FBXO32, HOXC10, KRI1, SORT1, ANGPTL4, ATN1, SPATA17, EPHX1, NMI, CA12, EMD, IMP3, CHN1, EIF5A, CCDC66, RASL11B, ITM2C, DNAJC3, CD164, STC1, STARD8, FTL, CNN3, C1R, GNG4, PLP2, ATP11C, TNFRSF10A, SAYSD1, STK3, TOMM40, EMILIN2, PALLD, INPP5J, LCP2, TFCP2L1, HSD11B1L, TM2D1, NFU1, HYDIN, COPS7A, AP1M1, CDK5R2, CACNG3, KANSL1L, UBR5, MROH6, LRP10, CPEB4, GGCT, SRCIN1, GNRH1, XRN1, PGP, CDH13, SYNGR1, DYNC2I1, NDUFB11, NAMPT, RAB13, IKBKB, SLC12A5, XRN2, ULK3, GOLT1B, ACSS3, FAM162A, ANKRD18A, RPS29, HMOX1, CCNY, HERC4, COX7B, RIDA, CCDC117, SAE1, NDUFS5, RAB11A, FAM81B, RPL10, PHF3, SPINT2, DCAF11, IL4R, C1QTNF4, CASP6, PLXND1, GKAP1, DDX60, GPNMB, EID1, FAM133B, NREP, IL33R, SLA2, MRFAP1, FEN1, SMIM10L2A, NAP1L5, SDF2L1, PLCD4, PKD1L1, TNS1, RCOR2, ABT1, SLC30A3, PDK4, CDCP1, FCGR3A, SH2D5, PIH1D1, SESN2, CLEC1A, RBM48, HGF, COX18, RC3H1, SMYD2, RPL13, FKBP10, BACE2, PPEF1, NIPSNAP1, ADAM11, DDIT4, RBL1, ATP11A, SMIM8, NALCN, GPR27, MELTF, CLCN6, PYCR2, EPB41, FAM114A1, KCTD8, ZNF385D, PPP3CB, SH2D4A, TSPAN3, FAM227A, TM4SF1, VOPP1, SULT1A1, BTF3L4, OAT, LASP1, CX3CL1, ZNF804B, TMEM256, TRIM26, COG6, IRF7, SUB1, TTC28, ANKRD22, ZBTB20, MRPL1, COQ5, MRPL20, MSI2, TIMM10, ITFG1, LIFR, NDUFA3, TOLLIP, IFI35, CAPNS1, RAB29, DDB2, POLDIP2, CALD1, NUFIP2, KAT5, ASAH2B, OSTN, KCNF1, PECAM1, SOCS7, CHI3L2, SPOCD1, TIMELESS, NOTCH2, BTBD6, DLG4, TMEM179, CFAP53, KCNS3, SLC44A3, SSR4, KLHL9, ACOT7, ADSS2, CCDC81, AMN1, DYNLT2B, THOC7, HDDC3, ARHGAP17, DENND4C, NDUFB9, DGCR6L, NRARP, GRN, PRKX, ZNF624, CYRIB, LILRB1, DTX3L, MMD, BDH1, CAPN2, TMED5, EIF3K, MYPOP, ROGDI, GET3, RRBP1, BHLHE22, TNFRSF1A, COPS3, C12orf57, RELA, CERS6, NUDT21, BMPR1A, TULP3, NAP1L3, NPY5R, BCL9L, MS4A6A, MT1X, PCDHGB6, FPR3, SPP1, TMEM63B, ETV5, OXTR, DCTN6, SIGLEC9, RNF144B, MT1E, ZNHIT3, ATP5MC2, RPS3A, LZTS1, TAF8, DLX1, PID1, COPS4, PI4KA, TUBA1B, SPCS3, STK32C, IGFBP5, AZGP1, ATP6V0E2, ABCC3, DNAI4, PGAP6, ATXN7, ATF7, CNOT2, UBE2D2, ROBO2, TMEM250, SZT2, SLC1A3, SFSWAP, NDFIP2, TMEM161A, SNRPB2, CHP1, NDUFAB1, ARID5B, PCDHGA6, KCNIP1, PCGF3, SNRNP48, CCDC88B, C11orf58, CHST9, SPG11, TAGLN2, SCOC, LPP, STUM, TMEM14C, FAHD2B, MRPS9, ZC2HC1A, APOC1, TMEM121, LAMB3, NQO1, ITPRIP, DNPH1, NDUFAF1, PTPN12, IFIT2, RFLNB, NACC2, HAGH, C3orf80, ATP6AP1, PET100, MUC1, CNTN1, HINT1, POGK, PPIC, TCP11L2, RSAD2, SERPINB6, ZCCHC4, GXYLT1, ACP2, ATAD3C, FAM216A, LIN7B, TUBG2, MICALL2, TCEA3, WWTR1, TBL1X, SRRT, PRPF3, HNRNPH2, HSPB7, NET1, CDK18, SLC29A1, RPL10A, MT1M, STK17B, GGTA1, TRAPPC2L, MTCL2, TLNRD1, TNFRSF12A, NAA20, SAMD9L, NME4, LHFPL4, ATXN10, KIAA1191, TNFRSF1B, PRPF38B, CFB, MACO1, GLIS3, H6PD, MGST3, BLOC1S2, CNIH2, ITGA5, DDR2, COX6C, ATP6V0B, KIAA0040, PKD1, ADAMTS9, ZBED8, TPP1, BEX3, ATAT1, DOLPP1, EI24, CCDC184, ATP6V1B2, LRRC32, CERS5, C6orf118, RAB2A, CNOT6L, DLD, DUSP6, BAZ2A, DOK3, MFSD2A, LCA5, SLC25A44, KGD4, SYP, TRIM5, TNKS2, CCDC144A, BTG3, TENM4, CLIP2, SERPINI2, MAMDC4, CD44, SOCS3, CHST3, RGS5, S100A11, CAPS, UQCRFS1, TUBA4A, CAST, EDN3, ZNF226, NUDT16L1, PPM1K, NGFR, RO60, ABR, ATP6V1E1, PATJ, MKNK2, SLC1A6, ETFA, COL27A1, TAC1, NPM3, SMAD5, GADD45B, KIAA0319, ZC3H12C, PPFIA2, MATN4, C6orf163, PTGIR, TFEB, SLC16A3, ZNF141, CD163, COX4I1, IFIT3, NAP1L2, CRH, NPHP3, MT1F, CYRIA, MRPL54, SMIM43, STRN, ZCCHC2, C5AR1, DNAL4, COX11, PRRT2, AKAP8L, HSP90AA1, PXDN, DEFA3, C17orf75, TUB, TSEN15, ZNF397, HEBP2, IL17RB, CHL1, PINK1, NSG1, EIF4A3, KRAS, ALKBH7, MUC20, TAS2R3, TSNAX, HIF3A, COL24A1, OXLD1, MED12, NAT14, MAP3K20, TMEM65, EIF4G2, ACVR2B, TBX6, CFAP70, SNORC, CD14, PRKAG2, SLC13A4, OCIAD2, SP110, NRN1, IDI1, PLSCR1, MTA1, FBXL16, TGFBR1, CYC1, PIK3R4, CDKN1A, ARID5A, SLC39A14, MSR1, CD68, PLD3, ZNF217, LGI4, PTCD2, NDUFS4, SNX31, GNA13, JAZF1, RPS19BP1, ELOVL7, CHORDC1, PRPH2, TPI1, RPL27, C1QB, CHMP5, ZNF331, EEF1E1, POU3F1, TNFSF13B, ELF1, ANXA7, PANK4, TUSC2, TACC2, CDKN2AIP, NELL1, COX5B, GPR4, LMNTD1, AARD, ZNF500, RBBP6, CLDN12, FRMPD2, CYP26B1, NDUFA1, S100A10, ATF6, ABCB7, ZNF680, TUBB2A, SKI, PGAM2, MERTK, SPPL2A, CUL9, GTF2F1, RERGL, NPPA, NR1D1, STK25, IQUB, FANCC, SERPINE1, GPRC5A, CRYBG3, CUBN, ITGA3, NSG2, CNN2, KATNB1, NDUFB5, MARK3, MNMIP1, IRAK1BP1, POLR2K, ARHGEF9, MYL6B, UQCR11, PRDX3, MCOLN3, AIG1, UNG, ACKR1, ANAPC16, ANKZF1, UPF3B, CCDC180, TMEM230, GCNT4, DEPP1, LTBP3, POMP, JUND, SRD5A1, SLC5A3, CHCHD2, ELFN2, PCDHGA10, ZNF384, DMWD, ATP6V1G2, LIPT1, PLPP5, HOMER2, P4HA2, CLHC1, SUPT4H1, LRRC20, SORBS1, CDKN2D, BCL6, TCEAL3, FAU, USP18, PRMT8, DPF2, CLTC, N4BP2, ACTR10, CSPG5, ZFHX3, SLC30A9, ZCCHC8, PHKG1, SOX2, RAD54L2, H2AZ1, KLC4, MMRN1, TFCP2, ISG20, TLR2, EN2, TMEM258, PTAR1, MS4A14, SBNO2, VWF, GABARAPL2, F5, EP300, AKR1A1, TMEM59L, PAK1, BCO2, MCHR1, RHOC, KITLG, ATP5MK, COX17, RTN4R, BECN1, ASH2L, MRPL16, MNS1, ACP1, VWA3B, RIT1, DHX29, KDM1B, SYTL4, ADAM12, IGF2BP3, TM2D2, PPP2CA, SLC25A26, TOM1L2, TRIM14, USP19, LYN, FLNA, FCHSD1, IFITM3, NFS1, PGK1, GAS6, DCK, PRORP, NEB, MICAL3, SLC25A5, PYGL, COXFA4, KBTBD6, TNPO1, KLHDC3, GAD1, GRHPR, VXN, TBC1D20, ATP5MG, DCTN2, SNX19, COX6B1, PFN2, ZNF575, SMIM10L2B, STK32A, UBE2N, CASP8, MICOS10, CLEC2L, HSPB3, ATP5PF, RBM33, TRPC3, PWP1, ATP5F1D, PPP2R2B, FILIP1L, ATL3, ANKS6, STAT3, CHCHD6, PHIP, FNDC3A, TGFB1, RAMAC, MAPK9, ECHDC2, RNF126, ABHD17A, RPL3, NDUFB2, SH3PXD2B, PITPNB, OTUB1, ITPA, MORF4L1, CIMAP3, STMN1, ERFE, BTBD1, CDK2, GCNA, ZFP36, SAC3D1, KLHL12, TMEM267, MAS1, PLTP, RGP1, ATM, SLCO4A1, APBB3, IFRD1, RNF44, OAS2, NDUFB1, AZIN2, TOR4A, FARSB, COX8A, ATP5F1C, RNF14, CPNE1, NYAP1, PTPN18, MFAP3L, BKGD, DOK6, ATP5PO, ADH1B, FNIP2, TNFSF14, MEF2D, BHLHE41, PLIN5, DNAJB4, ZNF557, LRWD1, ASIC2, BTG1, BAG3, FTSJ3, ADCY10, TOB2, TRMT112, PPP1R3B, ZSWIM6, HCCS, STOM, HRCT1, PAFAH1B1, CHMP2A, ARL5A, VAT1, EIF3B, FGF11, TUBB6, INSM1, FCGBP, LAIR1, NFKBIA, DDOST, GHITM, HPRT1, BCL3, DPP9, ITGAV, DGKD, PCP4, MRPL15, RAB30, IRX3, LRRC40, C15orf61, CGREF1, MOB1B, RNF216, AGTRAP, TMEM129, ABRACL, DMRTA2, TM2D3, RPS13, RMI2, ETV6, ARHGAP42, TXNRD1, MPPED1, CEP20, RPS27L, C11orf96, SMAD4, ZNF621, CEP104, EXTL1, MCAT, DFFA, VASN, ZNF417, GTF2IRD1, SUSD3, ATP5F1B, CRMP1, REST, SCMH1, SLC16A14, JAKMIP1, SNRPF, NKAP, ZNF395, SLC25A22, COA1, FXYD3, FAM241B, HBEGF, MX2, TSPOAP1, SNAP23, DUSP7, CALM3, TRIM47, EPCIP, DDX56, GPSM3, VMA22, PLXNB1, PRKACA, DDX60L, ARHGAP28, OFD1, STEAP3, DSCAM, APEX1, OAS3, GADD45A, PPP1R3F, COL9A3, ARHGAP20, LTAP1, ARL4C, ZBED6, FKBP5, AP3S1, PAXBP1, PLA2G4C, PSMA5, FBXO9, TMOD3, ZRSR2, MAGED1, KAT14, GNMT, TGFB2, CASZ1, INTS3, MIDN, RPL39, P3H2, YBX3, RASSF4, RALGAPA2, EMC7, AAMP, PARP9, S1PR3, UPF1, PSMG3, C17orf67, RELL1, PPP2R1A, POLE, VSIG10, DNAJC8, WNT7A, NCBP2AS2, ATP8A1, KLF16, SLC14A1, GTF2H2, MRPL45, TNFSF12, SASS6, BTN3A1, ACTL6A, DPP7, CAMK2N2, CCNH, MAFA, FKBP14, SOAT1, RPS21, LHFPL2, LRP2BP, RBM14, CEBPB, TRIP10, KMT2C, RSKR, BEX5, JAKMIP3, FBXL13, DERL3, IL18R1, PDE6D, NFIC, AP1AR, RPGR, SLC35A2, TOMM7, NUP214, EMP1, TIMP4, MGA, SNCA, RRAGA, IFI6, TUSC3, PPIH, MGAT4B, CENPC, PTPN13, CMTM6, HHIPL2, TCF7L2, PPP2R2C, CCNT1

Column: ACEL-23-e14066-s003.xlsx-c_AD_vs_Control-c_DEGs_AD_vs_Unaffected_control
Genes (1017): COL9A3, NAP1L3, TMPRSS3, DMWD, CISD1, ERBB2, ATP5MC1, ST6GALNAC6, CX3CL1, PARD3, FOXN3, SYNE2, CHCHD2, PPP2R1A, SNCA, PRKAR1A, CALM2, PHF21B, GPNMB, TAC1, NDUFB7, SGTB, ZNF557, TCIM, CLDN12, TBX15, PAX6, HVCN1, TOB2, RANBP3L, NCOA3, PSMB7, CUL9, UNG, MLH1, FABP3, TMEM100, NDUFA11, SELENOH, COL27A1, ROCK1, COXFA4, SNU13, MCRS1, NDUFA1, ENO2, NDUFS6, AP1B1, NRARP, SLC1A3, SRPRB, ADTRP, PLD3, PBXIP1, FARSA, CBARP, UBE2F, ACOT7, WNT10B, HSPE1, PRMT8, CEP350, TEAD1, EIF3K, SMAD4, CALM3, ZFAND2A, PID1, TUBB3, PALD1, SNRNP48, NPTX2, COX7A2, ATP5F1B, ACLY, KRI1, RASGRF1, FGF2, MPPED1, S100A12, CACNG3, CASP6, MRPL30, LHFPL4, APOD, BORCS5, PSMD8, ATP6V1G2, SLC30A1, AGAP4, CDK5R2, PITPNB, MYL6B, REEP1, POLR2F, NEDD1, ASIC2, DIRAS2, TMEM163, PLEKHB2, NDEL1, TTC9B, PRPS1, TXNL4A, EMD, SLC30A9, CHMP2A, TGFB2, TPD52L1, ARL1, COX5A, DDX56, CNIH2, KIF12, IGF1R, SLC25A26, MLLT11, OPN3, FAM216A, DNAJC8, ZNF575, TUBB4B, CYRIB, LEPR, DTNA, PPARA, MCRIP1, EFR3B, LZTS1, SNRPF, VGF, REEP2, TUBA1B, SAFB2, CP, ADAM28, STAM, NAA16, MXI1, PLSCR4, AFMID, ANKRD34A, HMGCS1, RPGR, BEX2, ACSM3, TRAPPC2L, KIAA0040, ATP5PF, CMKLR1, GPCPD1, ZNF804B, TUBA4A, PGK1, GMNN, BNC2, SMYD2, ITPA, RHOBTB3, RTN4R, RAB1A, TIMM10, NDUFS5, PMVK, FBXL2, MYBPC1, ITGA1, GOT1, HTR4, RAB11A, NDUFB2, TBCB, FYN, GRAMD1C, RBM41, UBE2N, UPK1B, GAS1, TM9SF1, ZNF680, SMIM29, SKIC2, HMGB1, IL1R2, HIF3A, SWAP70, KCNE4, DIO2, SCN3B, MT1M, PECAM1, GOLIM4, DHRS7B, CLEC4E, NEDD8, ECHDC2, ATP11C, CHDH, IL6ST, TLR2, ALOX15B, SNAP91, TTYH3, PI4KA, TUBB6, PFKM, MELTF, NDUFAB1, RNASE6, STARD8, TNFRSF1A, FAM241B, PCMTD1, ARHGAP5, ATP6V0D1, CEBPD, ATP6V1D, ANTKMT, GPR158, BMPR1B, SIX1, PCP4, TMEM121, MEA1, PENK, AP1AR, CLTC, SMIM10L2A, PRPF38B, DOC2A, JPT1, DDIT4, MLXIP, CCK, ATXN10, RNASE2, ARPC5L, MSMO1, ATP5PO, PBX4, SLCO4A1, MRPS9, KLF2, CD68, ATXN7, HABP4, TMEM141, SLC35A2, ITPRIPL2, CD177, TOB1, PRELP, FGF13, DRAP1, PLEC, EIF4E, S100A9, AGO3, BEX1, IRAK3, ATP6V1B2, ZFHX3, AHCYL2, PRKD3, PPP3CB, HRAS, SPCS3, RNF14, TRAPPC9, ATP6V1A, UBE2V2, ATOH8, BCL6, LASP1NB, KCNS3, OCIAD2, TRAP1, FLNA, C1QTNF4, CALCOCO1, HCCS, MEF2D, CDKN2D, MAP1LC3A, CDC14A, PTPN13, HSPA8, LTBP3, C12orf76, NTMT1, HPRT1, NKAIN2, ITGA5, ACO2, NHLRC2, KMT2C, S1PR3, ID4, ANKZF1, PM20D2, SELENOW, SEC61A2, ADAM11, NPTXR, RFK, TIMP1, SKP1, PPBP, HMGCR, PGRMC1, SLC25A5, ZNRF1, ATP5IF1, ERBIN, TBX6, SNORC, RC3H1, MIS18BP1, RPL10A, EBP, GRAMD2B, SLC8A2, CENPC, SYNGR1, TMSB4X, SOX2, CCDC175, BRK1, NEUROD6, EP300, PATJ, ACVR2B, CNOT6L, GRM3, TMEM59L, POMC, SACK1H, CD302, BCKDK, INSIG1, GNMT, RGR, SLC30A3, FCGBP, ARHGAP28, RAD54L2, PRPF3, NIT2, MCHR1, PSMB6, MMD, SLC2A6, AIG1, TOMM40, PEAR1, KPNA2, NNAT, SYTL4, VARS2, GJB6, TMEM208, H1-3, GJA1, MAGEH1, KCNIP3, NSG2, DNAJA1, NKIRAS1, BEX4, SOD1, LINGO1, SYNGR3, AP3M2, GNG4, HYDIN, CALCOCO2, TDRD6, STK17B, NDFIP2, STMN3, CEBPZOS, TNS1, EMILIN2, MSI2, AMN1, CHMP4B, ATP6V0E2, NBPF19, LCA5, ENC1, COL8A1, C5AR1, KLHL12, FASN, DEPP1, RASSF4, KDM8, SCOC, MAGEF1, TMEM44, SLC11A1, CYCS, CCND2, STUM, NSF, F5, TOR1AIP1, GDI1, TSR3, FAM114A1, PABPC1L2A, FIS1, MCOLN3, MT1X, IL4R, GFRA2, THOC7, NDFIP1, PTCD2, SUB1, NME1, TMEM158, MED31, DOCK8, ACBD7, TMEM230, KRAS, NDUFA5, ATP1B1, PPIA, REX1BD, TRIM13, TMT1A, ATN1, STX1A, NR1D1, CELF3, CRYM, H1-2, TTBK1, RIPOR3, ATAD2B, PPP2R2C, KIF9, LIFR, C2CD2, COX8A, RTN1, TUBB, CEBPB, ASNS, RHEBL1, PNMA8C, PCDHB12, B4GALT6, SLC7A7, NAT14, ACTN2, LRP10, TMOD3, PSMC3, UPF1, NPY, ACTR1B, SPINT2, HDGFL2, ARL5A, CXCL11, H2AC20, LGI4, TECTA, CNTLN, DSC3, CAPNS1, VWA5B2, BDNF, STON2, TGFBR3, TRUB1, PSMB5, TCEAL5, RFTN1, NUPR1, LGALS1, ENSA, TMEM258, TFCP2L1, STMN2, VSIG4, POLR2K, PPM1K, ATP6V1E1, SLC1A5, IL18R1, IFI27L1, PPP1R14C, FBN1, PDCD6, LMOD1, PCK1, APOLD1, AZIN2, RAB3B, GARIN1A, OMD, FGD2, PAFAH1B1, CHGB, ZFP36L1, MORF4L1, REST, ACACB, SCG5, CFL1, ARF1, NIPSNAP1, SNRPD1, TAGLN3, VSIR, MTSS2, NCALD, PABPC1, ITGB8, CEP41, NDUFS4, RHBDD2, TBC1D32, ANO6, ITGA10, ATP5ME, CYRIA, SRF, H2BC5, DLD, ARHGAP42, DHDDS, IDI1, MT1G, CYP26B1, MAPK9, DCTN3, COX5B, TM2D3, SH2D5, TSTD1, CRH, DLG4, CCKBR, UBE2D2, ATP5MC3, CRMP1, FGR, SVOP, NREP, TGM2, LANCL1, SYP, GALNT17, PTER, SST, DSE, CMAS, MEAF6, TADA1, PDHA1, SLC26A2, RCAN2, TM6SF1, BEND7, NEXN, FNDC4, SLC6A17, MKLN1, HEBP2, KLF16, NICN1, STMN1, PDK4, GSS, LILRB3, SYN1, ARL4D, YAP1, CGNL1, SPCS1, RTN3, MAGED1, CHD7, SH3GLB2, GLI1, HACD4, DHPS, GPR4, IFITM3, ZNF423, ANXA6, USP11, PFDN1, TBL1X, SEZ6L2, TMEM14A, ARL8A, PYGL, SPAG7, NID1, CALD1, PCSK1, DNAL4, ACTR10, APEH, SLIT1, FOXC1, PPP1R3D, SMG6, ARHGDIA, DUSP6, SULT4A1, SLC25A22, IL17RB, RASL11B, CPLX1, CAP2, SYT1, YWHAB, SRGN, POLE, APP, NDUFB11, ITFG1, NDUFB9, APBB3, MAP3K3, EMX2, RTN4, SYT5, DENND4C, YWHAQ, LEPROT, TBX3, MOB1B, SKI, ZCCHC17, DUSP4, CCDC184, MMRN1, LRIG1, SMAD5, ZBTB20, RIIAD1, SLC14A1, RRAGA, AKR1A1, FBXW7, RNF220, NELL1, KRT17, SPTLC3, CMSS1, C3orf80, CHP1, MRFAP1, ARPP19, SLC7A2, SESN1, CYP26A1, NOTCH2, AHNAK, PDGFRB, ZC3H12C, FARSB, MT2A, COX6C, PTTG1IP, KIF19, MGST3, PLP2, GCNT4, C7, ZIC5, GNG7, BICDL2, ITPR2, ZSWIM6, DIAPH3, SLC17A7, PLIN5, S100A8, HSPB3, CTXN1, SNAP25, DGKH, MAOA, NRN1, CDKN2B, NACAD, SLC2A4, PRKX, IKZF2, NECAP1, FAM107A, SLC9A6, ARHGAP17, CDC42, DHCR24, HINT1, METTL26, PLPP5, DCTN2, PPIC, ZNF395, GLIS3, ATP6V0B, BTG1, N4BP2, ZNF652, MOB4, ATP9A, ACKR1, VBP1, ATP8A1, EGFR, MED10, ETV5, WBP2, TPI1, RWDD2B, GADD45G, PHIP, CAMK1, GHITM, NSG1, EXTL1, ALDOA, DNAJC6, SMIM43, SQLE, SAE1, IGFBP5, CCNY, NACC2, CEND1, TRIO, ACAT2, MPZL2, PHF3, SLC2A1, PFN2, CLHC1, NDUFB1, PIANP, PEF1, NT5C2, GRHPR, SLPI, MDH2, BEX5, ZIC1, FDPS, DIO3, NPM3, EPB41, NFKBIA, GPR176, COX6B1, PPP2CA, ROGDI, KANK2, STOM, PET100, LDHA, NAP1L5, NCBP2AS2, ALKBH6, GAP43, MRPL20, TUSC3, DSP, MT1F, ZNF593, CHID1, SLC44A3, FSCN1, TRPS1, SORCS3, TUBB2A, NDUFV1, MOAP1, PAPSS2, RORA, CGREF1, AP2S1, TAS2R4, ID3, MTX2, UQCRQ, MAP3K20, GOSR2, POLR3K, FXYD6, ZIC4, TTC28, SREBF2, SLC32A1, MICOS10, TXNIP, PDCD4, CLDN5, SLC47A1, USP24, C1R, PALLD, APOL1, PLCE1, DCAF11, GPC4, ABRACL, CMTM6, FCGR3B, FAM219A, HIBADH, YBX3, WSB2, LPP, POMP, TUBA1A, RREB1, EEF1B2, CNTRL, RFLNB, SPRYD3, OXCT1, TCEA3, TUBB4A, VAMP2, CYBRD1, MCEMP1, DDT, B4GALT2, GAMT, MAML2, CPNE9, GJB1, TOM1L2, COPS7A, PAK1, ATP5MG, MTCH1, TOLLIP, PLXDC2, RGS4, KCNF1, IL33R, CAPN2, RBPMS, PERP, GRM8, LHFPL2, PPIH, GNAI1, LIN7B, TNIP3, TMEM47, ZBTB1, YWHAZ, TAMALIN, ROBO2, ATP6AP1, NDUFA3, NICOL1, TAF8, NCF2, NDUFAF3, HMCES, AK5, ARHGEF26, N4BP2L2, APLP1, SYN2, TNFRSF11B, MRC1, AP3S1, FAM162A, CPEB4, GNG2, IFITM2, FOXC2, PSMG3, LCP2, MICOS13, TUSC2, RPS26, SLN, MED13L, PPP1R12C, OCIAD1, VMA22, ATAT1, NGEF, NDRG3, GJB2, JAKMIP1, TRIP10, SOX9, COX4I1, SELL, PJA2, ADSS2, PDLIM1, RPH3A, CHCHD10, MAB21L1, RAB40B, ARPC1A, TCF7L2, ZNF385D, PF4, TLCD2, PA2G4, NDUFB5, ADH1B, NDRG4, FKBP5, HRCT1, ZNF431, ATOSA, COPS3, PCMT1, MRPS18C, UBE2E3, ATP5MK, KLF15, TUT4, BAZ2A, SCG2, ALDH1L1, SMIM10L2B, UQCRC2, OXTR, VSIG10, CNIH3, RPS27L, ATP10D, ADAMTSL1, TUBG2, RAB30, CRHBP, RALB, RHOQ, RERGL, NBPF12, ADAMTS9, VAT1L, COPS8, NBPF9, SMAD9, SAMHD1, PTAR1, ACTG1, FBXO9, GPATCH8, SRCIN1, TRAF3, BEX3, DUSP2, MERTK, UBB, NAPB, PPP1R1B, ACP1, SASH1, CSF3R, BMPER, CFH, SHISAL1, PRKACA, C12orf57, OAZ1, ZNF257, RAN, PRX, BMPR1A, RASAL1, CHCHD6, MAL2, LGI2, MKNK2, MRPL54, ZBTB16, ACOT8, SRD5A1, HIVEP2, NAP1L2, PLAC8, CHAC1, MT1E, PPP2R2B, ZIC2, CHMP5, NDUFB8, SLIRP, ACSS3, CLEC2L, RNF144B, APCDD1, TCEAL7, THSD4, FUNDC1, TM7SF2, COX7B, CD163, VWF, SLC16A9, CASZ1, FAM131A, METTL17, PTP4A1, RAB2A
